Paper: PMC5884188
Source: Rummagene, which extracts columns of genes from supplementary tables. Genes are given as human symbols even where the study used another organism, and not in the table's order.

Column: mmc10.xlsx-Table_S1-Unnamed_1; mmc10.xlsx-Table_S1-Unnamed_11; mmc10.xlsx-Table_S1-Unnamed_16
Caption: Table S1. Comparison of expression levels of the immune cell types and functional marker genes and gene-sets between two classes of samplesTable S2. Comparison of expression levels of the HLA genes and gene-set between two classes of samplesTable S3. Comparison of expression levels of the cancer-testis (CT) genes and gene-set between two classes of samplesTable S4. Comparison of expression levels of the tumor-infiltrating lymphocytes (TILs) genes and gene-set between two classes of samplesTable S5. Comparison of expression levels of the immune cell infiltrate genes and gene-set between two classes of samplesTable S6. Comparison of expression levels of the Treg genes and gene-set between two classes of samplesTable S7. Comparison of expression levels of the immune checkpoint genes and gene-set between two classes of samplesTable S8. Comparison of expression levels of the immunosuppressive genes and gene-set between two classes of samplesTable S9. Comparison of expression levels of the cytokine and cytokine receptor (CCR) genes and gene-set between two classes of samplesTable S10. Comparison of expression levels of the metastasis-promoting and metastasis-inhibiting genes and gene-sets between two classes of samplesTable S11. Comparison of expression levels of the inflammation-promoting and parainflammation (PI) genes and gene-sets between two classes of samplesTable S12. Comparison of expression levels (ssGSEA scores) of the immune gene-sets between two classes of samples
Genes (97): AHR, B2M, BACH2, BANK1, BLK, BTLA, CD160, CD2, CD226, CD244, CD27, CD274, CD28, CD40, CD40LG, CD58, CD68, CD70, CD79A, CD79B, CD8A, CLEC4C, CLEC5A, CTLA4, CXCR3, CYBB, DDX4, EVI2B, FCRL1, FCRL3, FOXP3, FUCA1, GPNMB, GPR146, GPR15, GZMA, GZMB, HAVCR2, HLA-A, HS3ST2, HSD17B11, HVCN1, ICOS, ICOSLG, IFIT1, IFIT2, IFIT3, IL32, IL3RA, IL4, IL5, IRF7, IRF8, ISG20, KDM6B, KLRC1, KLRF1, LAG3, LAIR1, LGALS9, LGMN, LILRA4, MEGF9, MMP9, MNDA, MX1, MX2, NECTIN3, NLRP12, PADI4, PDCD1LG2, PHEX, PLD4, PRF1, PTCRA, RALGPS2, RSAD2, SELL, SELP, SLAMF1, TAP1, TIGIT, TM4SF19, TNFRSF18, TNFRSF25, TNFRSF4, TNFRSF8, TNFRSF9, TNFSF10, TNFSF14, TNFSF15, TNFSF18, TNFSF4, TNFSF8, TNFSF9, TRANK1, VSIR

Column: mmc10.xlsx-Table_S1-Unnamed_6
Genes (92): AHR, B2M, BACH2, BANK1, BLK, BTLA, CD160, CD2, CD226, CD244, CD27, CD274, CD28, CD40, CD40LG, CD58, CD68, CD70, CD79A, CD79B, CD8A, CLEC4C, CLEC5A, CTLA4, CXCR3, CYBB, DDX4, EVI2B, FCRL3, FOXP3, FUCA1, GPNMB, GPR146, GPR15, GZMA, GZMB, HLA-A, HS3ST2, HSD17B11, HVCN1, ICOS, ICOSLG, IFIT1, IFIT2, IFIT3, IL32, IL3RA, IL4, IL5, IRF7, IRF8, ISG20, KDM6B, KLRC1, KLRF1, LAG3, LAIR1, LGMN, LILRA4, MEGF9, MMP9, MNDA, MX1, MX2, NECTIN3, NLRP12, PADI4, PDCD1LG2, PHEX, PLD4, PRF1, PTCRA, RALGPS2, RSAD2, SELL, SELP, SLAMF1, TAP1, TIGIT, TM4SF19, TNFRSF18, TNFRSF25, TNFRSF4, TNFRSF8, TNFRSF9, TNFSF10, TNFSF14, TNFSF15, TNFSF18, TNFSF4, TNFSF9, TRANK1

Column: mmc10.xlsx-Table_S2-Unnamed_5
Genes (19): HFE, HLA-A, HLA-B, HLA-C, HLA-DMA, HLA-DMB, HLA-DOA, HLA-DOB, HLA-DPA1, HLA-DPB1, HLA-DQA1, HLA-DQA2, HLA-DQB1, HLA-DRA, HLA-DRB1, HLA-DRB4, HLA-E, HLA-F, HLA-G

Column: mmc10.xlsx-Table_S2-Unnamed_11; mmc10.xlsx-Table_S2-Unnamed_16
Genes (20): HFE, HLA-A, HLA-B, HLA-C, HLA-DMA, HLA-DMB, HLA-DOA, HLA-DOB, HLA-DPA1, HLA-DPB1, HLA-DQA1, HLA-DQA2, HLA-DQB1, HLA-DQB2, HLA-DRA, HLA-DRB1, HLA-DRB5, HLA-E, HLA-F, HLA-G

Column: mmc10.xlsx-Table_S3-CT_genes
Genes (213): ACRBP, ACTL8, ADAM2, ADAM29, AKAP3, AKAP4, ANKRD45, ARMC3, ARX, ATAD2, BAGE, BLTP2, BRDT, CABYR, CAGE1, CALR3, CBLL2, CCDC110, CCDC33, CCDC62, CCDC83, CCNA1, CEP290, CEP55, CIMAP1A, CNOT9, COX6B2, CPXCR1, CRISP2, CSAG1, CSAG2, CT45A1, CT45A2, CT45A3, CT45A5, CT45A6, CT47A1, CT47A10, CT47A11, CT47A2, CT47A6, CT47A7, CT47A9, CT47B1, CT55, CT83, CTAG2, CTAGE1, CTCFL, CTNNA2, DCAF12, DDX43, DDX53, DKKL1, DMRT1, DNAJB8, DPPA2, ELOVL4, EPPIN, FAM133A, FANCA, FATE1, FBXO39, FMR1NB, FTHL17, GAGE1, GAGE12D, GAGE12F, GAGE12J, GAGE13, GAGE2A, GAGE4, GAGE8, GPAT2, GPATCH2, HEMGN, HORMAD1, HORMAD2, HSPB9, IGSF11, IHO1, IL13RA2, IMP3, KDM5B, KIF20B, KIF2C, KNL1, LDHC, LEMD1, LIPI, LUZP4, LY6K, LYPD6B, MAEL, MAGEA1, MAGEA10, MAGEA11, MAGEA12, MAGEA2, MAGEA3, MAGEA4, MAGEA6, MAGEA8, MAGEA9B, MAGEB1, MAGEB2, MAGEB3, MAGEB4, MAGEB6, MAGEC1, MAGEC2, MAGEC3, MIA2, MORC1, NLRP4, NOL4, NR6A1, NUF2, NXF2, NXF2B, ODF1, ODF2, ODF4, OIP5, OTOA, PAGE1, PAGE2, PAGE2B, PAGE3, PAGE4, PAGE5, PASD1, PBK, PIWIL1, PIWIL2, PLAC1, POTEA, POTEB, POTEC, POTED, POTEE, POTEG, POTEH, PRAME, PRM1, PRM2, PRSS50, PRSS54, PRSS55, PTPN20, RBM46, REC114, RGS22, RNF17, ROPN1, SAGE1, SEMG1, SLCO6A1, SPA17, SPACA3, SPAG1, SPAG17, SPAG4, SPAG6, SPAG8, SPAG9, SPANXA2, SPANXB1, SPANXC, SPANXN1, SPANXN2, SPANXN3, SPANXN4, SPANXN5, SPATA19, SPEF2, SPMAP2, SPO11, SSX1, SSX2, SSX3, SSX4, SSX5, SSX7, SYCE1, SYCP1, TAF7L, TDRD1, TDRD6, TEKT5, TENT5D, TEX101, TEX14, TEX15, TFDP3, TMEFF1, TMEFF2, TMEM108, TMPRSS12, TPPP2, TPTE, TSGA10, TSPY1, TSPY2, TSPY3, TSSK6, TTK, TULP2, XAGE1B, XAGE2, XAGE3, XAGE5, ZNF165

Column: mmc10.xlsx-Table_S3-Unnamed_5
Genes (202): ACRBP, ACTL8, ADAM2, ADAM29, AKAP3, AKAP4, ARX, ATAD2, BAGE, BLTP2, BRDT, CABYR, CAGE1, CALR3, CBLL2, CCDC110, CCDC33, CCDC62, CCDC83, CCNA1, CEP290, CEP55, CNOT9, CPXCR1, CRISP2, CSAG1, CSAG2, CT45A2, CT45A3, CT45A5, CT45A6, CT47A1, CT47A6, CT47A7, CT55, CT83, CTAG1A, CTAG1B, CTAG2, CTAGE1, CTCFL, CTNNA2, DCAF12, DDX43, DDX53, DKKL1, DMRT1, DNAJB8, DPPA2, ELOVL4, EPPIN, FANCA, FATE1, FBXO39, FMR1NB, FTHL17, GAGE1, GAGE12B, GAGE12I, GAGE6, GAGE7, GAGE8, GPAT2, GPATCH2, HEMGN, HORMAD1, HORMAD2, HSPB9, IGSF11, IHO1, IL13RA2, IMP3, KDM5B, KIF2C, KNL1, LDHC, LEMD1, LIPI, LUZP4, LY6K, LYPD6B, MAEL, MAGEA1, MAGEA10, MAGEA11, MAGEA12, MAGEA2, MAGEA3, MAGEA4, MAGEA6, MAGEA8, MAGEA9B, MAGEB1, MAGEB2, MAGEB3, MAGEB4, MAGEB5, MAGEB6, MAGEC1, MAGEC2, MAGEC3, MIA2, MORC1, NLRP4, NOL4, NR6A1, NUF2, NXF2, NXF2B, ODF1, ODF2, ODF4, OIP5, OTOA, PAGE1, PAGE2, PAGE2B, PAGE3, PAGE4, PAGE5, PASD1, PBK, PIWIL1, PIWIL2, PLAC1, POTEA, POTEB, POTEC, POTED, POTEE, POTEG, POTEH, PRAME, PRM1, PRM2, PRSS50, PRSS54, PRSS55, PTPN20, RBM46, REC114, RGS22, RNF17, ROPN1, SAGE1, SEMG1, SLCO6A1, SPA17, SPACA3, SPAG1, SPAG17, SPAG4, SPAG6, SPAG8, SPAG9, SPANXA2, SPANXB1, SPANXC, SPANXD, SPANXN1, SPANXN2, SPANXN3, SPANXN4, SPANXN5, SPATA19, SPEF2, SPMAP2, SPO11, SSX1, SSX2, SSX3, SSX4B, SSX5, SSX7, SYCE1, SYCP1, TAF7L, TDRD6, TEKT5, TENT5D, TEX101, TEX14, TEX15, TFDP3, TMEFF1, TMEFF2, TMEM108, TMPRSS12, TPPP2, TPTE, TSGA10, TSPY1, TSPY2, TSPY3, TSSK6, TTK, TULP2, XAGE1B, XAGE2, XAGE3, XAGE5, ZNF165

Column: mmc10.xlsx-Table_S3-Unnamed_10; mmc10.xlsx-Table_S3-Unnamed_15
Genes (214): ACRBP, ACTL8, ADAM2, ADAM29, AKAP3, AKAP4, ANKRD45, ARMC3, ARX, ATAD2, BAGE, BLTP2, BRDT, CABYR, CAGE1, CALR3, CBLL2, CCDC110, CCDC33, CCDC62, CCDC83, CCNA1, CEP290, CEP55, CIMAP1A, CNOT9, COX6B2, CPXCR1, CRISP2, CSAG1, CSAG2, CT45A1, CT45A2, CT45A3, CT45A5, CT45A6, CT47A1, CT47A10, CT47A11, CT47A2, CT47A6, CT47A7, CT47A9, CT47B1, CT55, CT83, CTAG1B, CTAG2, CTAGE1, CTCFL, CTNNA2, DCAF12, DDX43, DDX53, DKKL1, DMRT1, DNAJB8, DPPA2, ELOVL4, EPPIN, FAM133A, FANCA, FATE1, FBXO39, FMR1NB, FTHL17, GAGE1, GAGE12D, GAGE12F, GAGE12J, GAGE13, GAGE2A, GAGE4, GAGE8, GPAT2, GPATCH2, HEMGN, HORMAD1, HORMAD2, HSPB9, IGSF11, IHO1, IL13RA2, IMP3, KDM5B, KIF20B, KIF2C, KNL1, LDHC, LEMD1, LIPI, LUZP4, LY6K, LYPD6B, MAEL, MAGEA1, MAGEA10, MAGEA11, MAGEA12, MAGEA2, MAGEA3, MAGEA4, MAGEA6, MAGEA8, MAGEA9B, MAGEB1, MAGEB2, MAGEB3, MAGEB4, MAGEB6, MAGEC1, MAGEC2, MAGEC3, MIA2, MORC1, NLRP4, NOL4, NR6A1, NUF2, NXF2, NXF2B, ODF1, ODF2, ODF4, OIP5, OTOA, PAGE1, PAGE2, PAGE2B, PAGE3, PAGE4, PAGE5, PASD1, PBK, PIWIL1, PIWIL2, PLAC1, POTEA, POTEB, POTEC, POTED, POTEE, POTEG, POTEH, PRAME, PRM1, PRM2, PRSS50, PRSS54, PRSS55, PTPN20, RBM46, REC114, RGS22, RNF17, ROPN1, SAGE1, SEMG1, SLCO6A1, SPA17, SPACA3, SPAG1, SPAG17, SPAG4, SPAG6, SPAG8, SPAG9, SPANXA2, SPANXB1, SPANXC, SPANXN1, SPANXN2, SPANXN3, SPANXN4, SPANXN5, SPATA19, SPEF2, SPMAP2, SPO11, SSX1, SSX2, SSX3, SSX4, SSX5, SSX7, SYCE1, SYCP1, TAF7L, TDRD1, TDRD6, TEKT5, TENT5D, TEX101, TEX14, TEX15, TFDP3, TMEFF1, TMEFF2, TMEM108, TMPRSS12, TPPP2, TPTE, TSGA10, TSPY1, TSPY2, TSPY3, TSSK6, TTK, TULP2, XAGE1B, XAGE2, XAGE3, XAGE5, ZNF165

Column: mmc10.xlsx-Table_S4-TILs_genes; mmc10.xlsx-Table_S4-Unnamed_10; mmc10.xlsx-Table_S4-Unnamed_15
Genes (117): ACAP1, ARHGAP15, ARHGAP25, ARHGAP30, ARHGAP9, CCL5, CCR2, CCR7, CD2, CD247, CD27, CD28, CD38, CD3D, CD3E, CD3G, CD40, CD48, CD52, CD53, CD6, CD79A, CD86, CD8A, CFH, CFHR1, CLEC2D, CORO1A, CSF2RB, CST7, CYBB, DOCK11, DOCK2, DOK2, EVI2B, F5, FCRL3, FCRL5, FYB1, GIMAP4, GIMAP5, GIMAP6, GIMAP7, GLYR1, GPR171, GPR18, GPSM3, GZMK, HCLS1, HCST, ICOS, IFFO1, IKZF1, IL10RA, IL16, IL2RB, IL2RG, IL7R, INPP5D, IRF4, ITGA4, ITK, ITM2C, KLHL6, KLRD1, KLRK1, LAT, LAX1, LCK, LCP2, LILRB1, LPXN, LY9, MAL, MFNG, MPEG1, MS4A1, MS4A6A, NCF4, NCKAP1L, NLRC3, P2RY8, PAG1, PARVG, PAX5, PIK3CD, PLAC8, PLEK, PRKCB, PRKCQ, PTPRC, PTPRCAP, PVRIG, RIPOR2, SASH3, SELL, SELPLG, SH2D1A, SIRPG, SIT1, SLAMF1, SLAMF6, SPNS1, STAT4, STK10, TARP, TBC1D10C, TBX21, TCL1A, THEMIS2, TIGIT, TNFRSF4, TRAF3IP3, TRAT1, VAMP5, XCL1, XCL2

Column: mmc10.xlsx-Table_S4-Unnamed_5
Genes (109): ACAP1, ARHGAP15, ARHGAP25, ARHGAP30, ARHGAP9, CCL5, CCR2, CCR7, CD2, CD247, CD27, CD28, CD38, CD3D, CD3E, CD3G, CD40, CD48, CD52, CD53, CD6, CD79A, CD86, CD8A, CFH, CFHR1, CLEC2D, CORO1A, CSF2RB, CST7, CYBB, DOCK11, DOCK2, DOK2, EVI2B, F5, FCRL3, FCRL5, FYB1, GIMAP4, GIMAP5, GIMAP6, GIMAP7, GLYR1, GPR171, GPR18, GPSM3, GZMK, HCLS1, HCST, ICOS, IFFO1, IL10RA, IL16, IL2RG, IL7R, INPP5D, IRF4, ITGA4, ITK, ITM2C, KLHL6, KLRD1, KLRK1, LAT, LCK, LCP2, LILRB1, LPXN, LY9, MAL, MPEG1, MS4A1, MS4A6A, MZB1, NCF4, NCKAP1L, P2RY8, PAG1, PARVG, PIK3CD, PLAC8, PLEK, PRKCB, PRKCQ, PTPRC, PTPRCAP, PVRIG, SASH3, SELL, SELPLG, SEPTIN6, SH2D1A, SIRPG, SIT1, SLAMF1, SPNS1, STAT4, STK10, TARP, TBC1D10C, TBX21, TCL1A, TIGIT, TNFRSF4, TRAF3IP3, TRAT1, VAMP5, XCL1

Column: mmc10.xlsx-Table_S5-Unnamed_5
Genes (10): B3GAT1, CD68, CD8A, CSF2, CXCR5, ENG, FOXP3, IL17A, IL3RA, PDPN

Column: mmc10.xlsx-Table_S5-Unnamed_10
Genes (12): B3GAT1, CD1A, CD68, CD8A, CSF2, CXCR5, ENG, FOXP3, IL17A, IL3RA, PDPN, TPSB2

Column: mmc10.xlsx-Table_S5-Unnamed_15
Genes (13): B3GAT1, CD1A, CD247, CD68, CD8A, CSF2, CXCR5, ENG, FOXP3, IL17A, IL3RA, PDPN, TPSB2

Column: mmc10.xlsx-Table_S6-Treg_genes; mmc10.xlsx-Table_S6-Unnamed_10; mmc10.xlsx-Table_S6-Unnamed_15
Genes (70): ACP5, ACSL4, ADAT2, ADPRH, AHCYL1, ANKRD10, BATF, BCL2L1, CADM1, CASP1, CCR8, CD177, CD274, CHRNA6, CHST2, CHST7, CSF1, CSF2RB, CTLA4, CTSC, ENTPD1, ERI1, ETV7, FKBP1A, GCNT1, GRSF1, HS3ST3B1, HSDL2, HTATIP2, ICOS, IKZF2, IL12RB2, IL1R1, IL1R2, IL21R, JAK1, KSR1, LAPTM4B, LAX1, LAYN, LEPROT, LIMA1, LTA, LY75, MAGEH1, NAB1, NDFIP2, NETO2, NFAT5, NFE2L3, NPTN, PTPRJ, RNF145, RRAGB, SLC35F2, SOCS2, SSH1, SSTR3, TFRC, THADA, TIGIT, TMEM184C, TMPRSS6, TMT1A, TNFRSF18, TNFRSF4, TRAF3, VDR, ZBTB38, ZNF282

Column: mmc10.xlsx-Table_S6-Unnamed_5
Genes (63): ACP5, ACSL4, ADAT2, ADPRH, AHCYL1, ANKRD10, BATF, BCL2L1, CADM1, CASP1, CD177, CD274, CHRNA6, CHST2, CHST7, CSF1, CSF2RB, CTLA4, CTSC, ENTPD1, ERI1, ETV7, FKBP1A, GCNT1, GRSF1, HS3ST3B1, ICOS, IKZF2, IL1R1, IL1R2, IL21R, JAK1, KSR1, LAPTM4B, LAYN, LIMA1, LTA, LY75, MAGEH1, NAB1, NDFIP2, NETO2, NFAT5, NFE2L3, NPTN, PTPRJ, RNF145, RRAGB, SLC35F2, SOCS2, SSH1, TFRC, THADA, TIGIT, TMEM184C, TMPRSS6, TMT1A, TNFRSF18, TNFRSF4, TRAF3, VDR, ZBTB38, ZNF282

Column: mmc10.xlsx-Table_S7-Immune_checkpoint_genes; mmc10.xlsx-Table_S7-Unnamed_10; mmc10.xlsx-Table_S7-Unnamed_15
Genes (47): ADORA2A, BTLA, BTNL2, CD160, CD200, CD200R1, CD244, CD27, CD274, CD276, CD28, CD40, CD40LG, CD44, CD48, CD70, CD80, CD86, CTLA4, HAVCR2, HHLA2, ICOS, ICOSLG, IDO1, IDO2, KIR3DL1, LAG3, LAIR1, LGALS9, NRP1, PDCD1, PDCD1LG2, TIGIT, TMIGD2, TNFRSF14, TNFRSF18, TNFRSF25, TNFRSF4, TNFRSF8, TNFRSF9, TNFSF14, TNFSF15, TNFSF18, TNFSF4, TNFSF9, VSIR, VTCN1

Column: mmc10.xlsx-Table_S7-Unnamed_5
Genes (44): ADORA2A, BTLA, BTNL2, CD160, CD200, CD200R1, CD244, CD27, CD274, CD276, CD28, CD40, CD40LG, CD44, CD48, CD70, CD80, CD86, CTLA4, ICOS, ICOSLG, IDO1, IDO2, KIR3DL1, LAG3, LAIR1, LGALS9, NRP1, PDCD1, PDCD1LG2, TIGIT, TMIGD2, TNFRSF14, TNFRSF18, TNFRSF25, TNFRSF4, TNFRSF8, TNFRSF9, TNFSF14, TNFSF15, TNFSF18, TNFSF4, TNFSF9, VTCN1

Column: mmc10.xlsx-Table_S8-Immunosuppressive_genes; mmc10.xlsx-Table_S8-Unnamed_11; mmc10.xlsx-Table_S8-Unnamed_16
Genes (28): BCL11B, BTLA, C1QA, C1QB, C1QC, CCR8, CD27, CD28, CD4, CSF2RA, CSF2RB, CTLA4, DOK3, FOXP3, HAVCR2, IDO1, IDO2, LAG3, MSLN, PDCD1, PDCD1LG2, PIK3CG, TNFRSF14, TNFRSF18, TNFRSF4, TNFRSF9, VSIR, VTCN1

Column: mmc10.xlsx-Table_S8-Unnamed_6
Genes (24): BCL11B, BTLA, C1QA, C1QB, C1QC, CD27, CD28, CD4, CSF2RA, CSF2RB, CTLA4, DOK3, FOXP3, IDO1, IDO2, LAG3, MSLN, PDCD1, PDCD1LG2, TNFRSF14, TNFRSF18, TNFRSF4, TNFRSF9, VTCN1

Column: mmc10.xlsx-Table_S9-CCR_genes; mmc10.xlsx-Table_S9-Unnamed_10; mmc10.xlsx-Table_S9-Unnamed_15
Genes (259): BMP1, BMP10, BMP15, BMP2, BMP2K, BMP3, BMP4, BMP5, BMP6, BMP7, BMP8A, BMP8B, BMPER, BMPR1A, BMPR1B, BMPR2, CCL1, CCL11, CCL13, CCL14, CCL15, CCL16, CCL17, CCL18, CCL19, CCL2, CCL20, CCL21, CCL22, CCL23, CCL24, CCL25, CCL26, CCL27, CCL28, CCL3, CCL3L1, CCL3L3, CCL4, CCL4L2, CCL5, CCL7, CCL8, CCR1, CCR10, CCR2, CCR3, CCR4, CCR5, CCR6, CCR7, CCR8, CCR9, CCRL2, CSF1, CSF1R, CSF2, CSF2RA, CSF2RB, CSF3, CSF3R, CX3CL1, CX3CR1, CXCL1, CXCL10, CXCL11, CXCL12, CXCL13, CXCL14, CXCL16, CXCL17, CXCL2, CXCL3, CXCL5, CXCL6, CXCL8, CXCL9, CXCR1, CXCR2, CXCR3, CXCR4, CXCR5, CXCR6, EPO, EPOR, HACL2, IFNA1, IFNA10, IFNA13, IFNA14, IFNA16, IFNA17, IFNA2, IFNA21, IFNA4, IFNA5, IFNA6, IFNA7, IFNA8, IFNAR1, IFNAR2, IFNB1, IFNE, IFNG, IFNGR1, IFNGR2, IFNK, IFNL1, IFNL2, IFNL3, IFNLR1, IFNW1, IL10, IL10RA, IL10RB, IL11, IL11RA, IL12A, IL12B, IL12RB1, IL12RB2, IL13, IL13RA1, IL13RA2, IL15, IL15RA, IL16, IL17A, IL17B, IL17C, IL17D, IL17F, IL17RA, IL17RB, IL17RC, IL17RD, IL17RE, IL17REL, IL18, IL18BP, IL18R1, IL18RAP, IL19, IL1A, IL1B, IL1R1, IL1R2, IL1RAP, IL1RAPL1, IL1RAPL2, IL1RN, IL2, IL20, IL20RA, IL20RB, IL21, IL21R, IL22, IL22RA1, IL22RA2, IL23A, IL23R, IL24, IL25, IL26, IL27, IL27RA, IL2RA, IL2RB, IL2RG, IL3, IL31, IL31RA, IL32, IL33, IL33R, IL34, IL36A, IL36B, IL36G, IL36R, IL36RN, IL37, IL38, IL3RA, IL4, IL4I1, IL4R, IL5, IL5RA, IL6, IL6R, IL6ST, IL7, IL7R, IL9, IL9R, ILDR1, ILDR2, ILF2, ILF3, ILK, ILKAP, NOCT, TGFA, TGFB1, TGFB1I1, TGFB2, TGFB3, TGFBI, TGFBR1, TGFBR2, TGFBR3, TGFBRAP1, TIPE1, TIPE2, TIPE3, TNF, TNFAIP1, TNFAIP2, TNFAIP3, TNFAIP6, TNFAIP8, TNFRSF10A, TNFRSF10B, TNFRSF10C, TNFRSF10D, TNFRSF11A, TNFRSF11B, TNFRSF12A, TNFRSF13B, TNFRSF13C, TNFRSF14, TNFRSF17, TNFRSF18, TNFRSF19, TNFRSF1A, TNFRSF1B, TNFRSF21, TNFRSF25, TNFRSF4, TNFRSF6B, TNFRSF8, TNFRSF9, TNFSF10, TNFSF11, TNFSF12, TNFSF12-TNFSF13, TNFSF13, TNFSF13B, TNFSF14, TNFSF15, TNFSF18, TNFSF4, TNFSF8, TNFSF9, TPO, XCL1, XCL2

Column: mmc10.xlsx-Table_S9-Unnamed_5
Genes (232): BMP1, BMP10, BMP15, BMP2, BMP2K, BMP3, BMP4, BMP5, BMP6, BMP7, BMP8A, BMPER, BMPR1A, BMPR1B, BMPR2, CCL1, CCL11, CCL13, CCL15, CCL16, CCL17, CCL18, CCL19, CCL2, CCL20, CCL21, CCL22, CCL23, CCL24, CCL25, CCL26, CCL27, CCL28, CCL3, CCL3L1, CCL3L3, CCL4, CCL4L2, CCL5, CCL7, CCL8, CCR1, CCR2, CCR3, CCR4, CCR5, CCR6, CCR7, CCR9, CCRL2, CSF1, CSF1R, CSF2, CSF2RA, CSF2RB, CSF3, CSF3R, CX3CL1, CX3CR1, CXCL1, CXCL10, CXCL11, CXCL12, CXCL13, CXCL14, CXCL16, CXCL17, CXCL2, CXCL5, CXCL6, CXCL8, CXCL9, CXCR1, CXCR2, CXCR3, CXCR4, CXCR5, CXCR6, EPO, EPOR, HACL2, IFNA1, IFNA10, IFNA13, IFNA14, IFNA2, IFNA21, IFNA4, IFNA5, IFNA6, IFNA7, IFNA8, IFNAR1, IFNAR2, IFNB1, IFNE, IFNG, IFNK, IFNL1, IFNL2, IFNL3, IFNLR1, IFNW1, IL10, IL10RA, IL10RB, IL11RA, IL12A, IL12B, IL12RB1, IL13, IL13RA1, IL13RA2, IL15, IL15RA, IL16, IL17A, IL17B, IL17C, IL17D, IL17F, IL17RA, IL17RB, IL17RC, IL17RD, IL17RE, IL18BP, IL18R1, IL18RAP, IL19, IL1A, IL1B, IL1R1, IL1R2, IL1RAP, IL1RAPL1, IL1RAPL2, IL1RN, IL2, IL20RA, IL20RB, IL21, IL21R, IL22, IL22RA1, IL22RA2, IL23A, IL24, IL25, IL26, IL27, IL2RA, IL2RG, IL3, IL31, IL31RA, IL32, IL33, IL33R, IL34, IL36A, IL36B, IL36G, IL36R, IL36RN, IL37, IL38, IL3RA, IL4, IL4R, IL5, IL5RA, IL6, IL6R, IL6ST, IL7, IL7R, IL9, IL9R, ILDR2, ILF2, ILF3, ILK, ILKAP, NOCT, TGFA, TGFB1, TGFB1I1, TGFB2, TGFB3, TGFBI, TGFBR1, TGFBR2, TGFBR3, TIPE3, TNF, TNFAIP1, TNFAIP3, TNFAIP6, TNFAIP8, TNFRSF10A, TNFRSF10B, TNFRSF10C, TNFRSF10D, TNFRSF11A, TNFRSF11B, TNFRSF12A, TNFRSF13B, TNFRSF13C, TNFRSF14, TNFRSF17, TNFRSF18, TNFRSF19, TNFRSF1A, TNFRSF1B, TNFRSF21, TNFRSF25, TNFRSF4, TNFRSF6B, TNFRSF8, TNFRSF9, TNFSF10, TNFSF11, TNFSF13, TNFSF13B, TNFSF14, TNFSF15, TNFSF18, TNFSF4, TNFSF9, TPO, XCL1

Column: mmc10.xlsx-Table_S10-Metastasis-promoting_genes; mmc10.xlsx-Table_S10-Unnamed_10; mmc10.xlsx-Table_S10-Unnamed_15
Genes (22): ABHD17A, ABRAXAS2, ARHGEF1, BACH2, CYBA, CYBB, CYBC1, DPH6, ENTPD1, FBXO7, GRSF1, HSP90AA1, IRF1, IRF7, LRIG1, NBEAL2, NCF2, NHERF2, PIK3CG, RNF10, SPNS2, TBC1D22A

Column: mmc10.xlsx-Table_S10-Unnamed_5
Genes (18): ABHD17A, ABRAXAS2, ARHGEF1, BACH2, CYBA, CYBB, CYBC1, ENTPD1, FBXO7, GRSF1, HSP90AA1, IRF1, IRF7, LRIG1, NBEAL2, NHERF2, RNF10, TBC1D22A

Column: mmc10.xlsx-Table_S11-Inflammation-promoting_genes; mmc10.xlsx-Table_S11-Unnamed_10; mmc10.xlsx-Table_S11-Unnamed_15
Genes (53): AIM2, ANXA1, BLNK, BST2, CCL5, CCND1, CD14, CD19, CD276, CD44, CD8B, CXCL10, CXCL13, CXCL9, GNLY, GZMB, HMOX1, ICAM1, IFIT1, IFIT2, IFIT3, IFITM3, IFNG, IL12A, IL12B, IL1RN, IL33, IRF1, ISG15, ITGA2, LGMN, MMP7, MX1, MX2, NOX1, OAS1, OAS2, OAS3, PLA2G2A, PLA2G2D, PLAT, PLAUR, PPARG, PRF1, PTGES, REL, RETNLB, SCARB1, STAT1, TBX21, TIRAP, TLR2, TNFRSF12A

Column: mmc10.xlsx-Table_S11-Unnamed_5
Genes (49): AIM2, ANXA1, BLNK, BST2, CCL5, CCND1, CD14, CD19, CD276, CD44, CD8B, CXCL10, CXCL13, CXCL9, GNLY, GZMB, HMOX1, ICAM1, IFIT1, IFIT2, IFIT3, IFITM3, IFNG, IL12A, IL12B, IL1RN, IL33, IRF1, ISG15, LGMN, MMP7, MX1, MX2, NOX1, OAS1, OAS2, PLA2G2A, PLA2G2D, PLAT, PLAUR, PPARG, PRF1, PTGES, REL, STAT1, TBX21, TIRAP, TLR2, TNFRSF12A
